Gene lists read by software from the paper's tables and supplementary files (Rummagene). Names were converted to human gene symbols, whatever the organism studied; row order is not kept.

Genes (29): RUNX2 FGFR3 VCL WNT5A CASP8 FGF2 APC IRS1 TEAD1 FZD3 PIK3R3 NECTIN1 GPC4 FADD IFNAR2 PLCG2 CFLAR PPP2R1B CSNK1E GNB5 PAK1 CDKN1A AKT2 CCND2 E2F2 LAMC1 RELA CRK BCL2L1
Column: 41598_2020_Article_78596.nxml--Gene_ID
Caption: sublethal dose of PTX. The microarray analysis revealed hundreds of differentially expressed genes (Fig. **3**)  Upregulated genes in KF-Tx cells matched in DIANA-miRNAPath pathway analysisAKT2FZD3CDKN1AAPCLAMC1CCND2GNB5PIK3R3PVRL1FGF2WNT5APAK1CRKFADDBCL2L1IRS1PPP2R1BCFLARFGFR3IFNAR2CASP8PLCG2CSNK1ETEAD1E2F2GPC4RUNX2RELAVCL

Paper: PMC7804410
